Paper: PMC11324730
Gene lists read by software from the paper's tables and supplementary files (Rummagene). Names were converted to human gene symbols, whatever the organism studied; row order is not kept.

Column: 41598_2024_68644_MOESM2_ESM.xlsx-CHD7-Supplymentary_Table_2_DEGs_from_Venn_Diagrams_for_Gene_Ontology_analysis
Genes (100): ABCA5, ADCY10, ADH1A, AGO2, ANOS1, ARID1A, ARID1B, ARID2, ASH2L, BACE1, BANF1, BPTF, CARM1, CHD8, CLC, CPA6, CTCF, EP300, FAM124B, FANCM, FGF8, FGFR1, GLI3, GNRH1, GNRH2, GNRHR, H3-7, H4C6, HS6ST1, HTN3, IHH, JAG1, KAT2A, KAT2B, KDM6A, KISS1, KISS1R, KMT2A, KMT2B, KMT2C, KMT2D, LEO1, LGALS4, LGALS7, LGALS7B, MAL2, MED12, MED13, MED13L, MYC, MYCN, NIPBL, NLK, NSMF, OLIG1, PAICS, PBRM1, PHGDH, PNRC1, POLR2A, PPARG, PRDM16, PROK2, PROKR2, RAD51, RAD52, RBBP5, SEMA3E, SETD1A, SETD1B, SETD2, SETDB1, SMARCA4, SMARCB1, SMARCC1, SMARCC2, SMARCD1, SMARCD2, SMARCD3, SMARCE1, SNAI2, SOX10, SOX2, SPEN, SSRP1, STAT3, SUPT16H, SUPT4H1, SUPT5H, SUPT6H, TAC3, TACR3, TAF1, TAF1L, TBCD, TOP1, TRRAP, TSPAN4, TWIST1, WDR5

Column: 41598_2024_68644_MOESM2_ESM.xlsx-CHD7-Unnamed_2
Genes (8): HS6ST1, LGALS7B, MAL2, MYCN, PAICS, PHGDH, RAD51, SMARCA4

Column: 41598_2024_68644_MOESM2_ESM.xlsx-CHD7-Unnamed_3
Genes (11): BPTF, FAM124B, FGFR1, MED12, NSMF, PNRC1, PPARG, PRDM16, SMARCD3, SNAI2, TWIST1

Column: 41598_2024_68644_MOESM2_ESM.xlsx-CHD7-Unnamed_4
Genes (5): ABCA5, EP300, KDM6A, POLR2A, STAT3

Column: 41598_2024_68644_MOESM2_ESM.xlsx-CHD7-Unnamed_5
Genes (16): BACE1, GLI3, GNRH1, JAG1, KAT2A, KAT2B, KMT2A, KMT2C, KMT2D, MED13L, RAD52, SETD1B, SMARCC2, SPEN, TAF1, TSPAN4

Column: 41598_2024_68644_MOESM2_ESM.xlsx-CHD9-CHD_9_TOP100
Genes (100): ABCA1, ABCB4, ACADM, ACOX1, ACSL1, AGT, ALAS1, ANGPTL4, ANKRD1, APOA1, APOA2, APOA5, ARHGAP12, ARID2, ARID4B, ASH2L, BAZ1A, BDP1, BPTF, CARM1, CD36, CECR2, CPT1A, CPT2, CREBBP, CYP1A1, CYP4A11, CYP7A1, EPB41L5, FABP1, FADS1, FANCM, FDFT1, FHL2, G0S2, GLIPR1, GRHL1, HDAC3, HELZ2, HMGCR, HMGCS1, HMGCS2, IGHMBP2, INO80, JMJD1C, KMT2B, MDK, ME1, MED1, MED12L, MED13, MED13L, MYSM1, NCOA1, NCOA2, NCOA6, NCOR1, NCOR2, NKAP, NPAS2, NR3C1, NSD1, NUDT8, PEX11A, PHF3, PHIP, PLIN2, PPARA, PTK6, RGL1, RPGRIP1L, RTF1, RXRA, SETD1A, SETD1B, SETD2, SFMBT1, SIN3A, SIN3B, SLC27A1, SMARCA2, SMARCA4, SMARCC1, SMARCD3, SPEN, SSRP1, SULT2A1, SUPT16H, SUPT4H1, SUPT6H, TBL1X, TBL1XR1, TENT4B, TGS1, TIAM2, TNFRSF21, TRIB3, TXNRD1, UGT1A9, WDR5

Column: 41598_2024_68644_MOESM2_ESM.xlsx-CHD9-CHD9_TOP100_LAML_UP
Genes (22): ABCA1, ARID2, ARID4B, BAZ1A, BPTF, CD36, CPT1A, CREBBP, GLIPR1, MED12L, MED13L, NCOA1, NCOA2, NCOA6, NCOR1, NSD1, PEX11A, PHIP, PPARA, SETD1B, SLC27A1, SMARCA2

Column: 41598_2024_68644_MOESM2_ESM.xlsx-CHD9-CHD9_TOP100_UCEC_UP_UCS_UP
Genes (5): GRHL1, MDK, SMARCA4, TNFRSF21, TRIB3

Column: 41598_2024_68644_MOESM2_ESM.xlsx-CHD9-CHD9_TOP100_UCEC_DOWN
Genes (8): BPTF, CD36, CECR2, JMJD1C, NCOA1, PLIN2, RGL1, SMARCD3

Column: 41598_2024_68644_MOESM2_ESM.xlsx-CHD9-CHD9_TOP100_UCS_DOWN
Genes (5): ARID4B, NCOR1, PPARA, SIN3A, TENT4B

Column: 41598_2024_68644_MOESM2_ESM.xlsx-CHD9-CHD9_TOP100_LAML_DOWN
Genes (13): ASH2L, EPB41L5, FADS1, FDFT1, G0S2, GRHL1, HMGCR, HMGCS1, MDK, ME1, SSRP1, TRIB3, TXNRD1

Column: 41598_2024_68644_MOESM2_ESM.xlsx-CHD9-CHD9_TOP100_UCEC_DOWN_UCS_DOWN
Genes (19): ACSL1, BDP1, CPT1A, CREBBP, GLIPR1, IGHMBP2, INO80, MED13L, MYSM1, NCOR2, NR3C1, PHF3, RXRA, SETD1B, SIN3B, SLC27A1, SMARCA2, SPEN, TBL1X

Column: 41598_2024_68644_MOESM3_ESM.xlsx-K-M_data-gene
Genes (9): CHD1, CHD2, CHD3, CHD4, CHD5, CHD6, CHD7, CHD8, CHD9
